Paper: PMC7394360
Gene lists read by software from the paper's tables and supplementary files (Rummagene). Names were converted to human gene symbols, whatever the organism studied; row order is not kept.

Column: mSystems.00505-20-st002.xlsx-interacting_partners-ORF1ab
Genes (245): AATF ACLY ACSL3 ACTR3 AGPS AKAP8 AKAP9 ALDOA ALG11 ARF6 ARHGEF2 ATE1 ATP1A1 ATP2A2 ATP5F1A ATP5F1B BCAS2 BCKDK BLVRB BOP1 C1orf50 CAPZA1 CAPZB CCDC86 CCT3 CCT4 CCT5 CCT6A CCT8 CDK5RAP2 CENPF CEP112 CEP135 CEP250 CEP350 CEP43 CEP68 CIT CLIP4 CNTRL COMT COPA CORO1C CRTC3 CYB5B CYB5R3 DCAKD DDX10 DDX24 DDX41 DIMT1 DKC1 DLD DNAJA1 DNAJC11 DNAJC19 DOCK7 EBNA1BP2 ENO1 ERC1 EXOSC2 EXOSC3 EXOSC5 EXOSC7 EXOSC8 FAM162A FYCO1 GAPDH GCC1 GCC2 GNAS GNB1 GNG5 GOLGA2 GOLGA3 GOLGB1 GORASP1 GRIPAP1 GTF3C1 GTPBP4 HACD3 HECTD1 HNRNPUL2 HOOK1 HP1BP3 HS2ST1 HSBP1 IDE JAKMIP1 KRI1 LARP4B LARP7 LDHA LMAN2 LOC102724594 LUC7L2 LYAR MCM3 MEPCE MIPOL1 MKI67 MOGS MPHOSPH10 MRM3 MRPL15 MRPS2 MRPS22 MRPS25 MRPS27 MRPS5 MRTO4 MTARC1 MTDH MTREX MYCBP2 MYL12A MYO6 NARS2 NAT10 NAT14 NDUFAF2 NGDN NIN NINL NKRF NOL10 NOP2 NOP56 NPEPPS NSD2 NUP210 NUTF2 NVL PAICS PAK1IP1 PCNT PDE4DIP PDZD11 PFKFB3 PLEKHA5 PLRG1 POLRMT PPIL3 PPM1B PPP1CB PRKACA PRKAR2A PRKAR2B PRKRA PRP4K PRPF3 PRRC2B PSMA4 PSMC2 PSMD1 PSMD2 PTBP1 PTGES2 PUF60 PWP1 QSOX2 RAB10 RAB14 RAB18 RAB1A RAB2A RAB5C RAB7A RAB8A RACK1 RALA RBM28 RBM34 RBM39 RBM41 RDX RFC1 RFC2 RFC3 RHOA RIPK1 RNF41 RPS10 RPS12 RPS14 RPS17 RPS18 RPS5 RPSA RSL1D1 SART3 SBNO1 SCAF4 SCARB1 SCCPDH SELENOS SEPSECS SERBP1 SLC25A3 SLU7 SMC2 SNRNP70 SNRPA SRBD1 SRP19 SRP54 SRP72 SRPK1 SRSF5 TBK1 TBKBP1 TBL3 TCF12 TECR TEX10 TIMM10 TIMM10B TIMM29 TIMM9 TLE1 TLE3 TLE5 TMEM33 TMOD3 TOP1 TOR1AIP1 TPM3 TRMT1L TSR1 TYSND1 UBA1 UBAP2 UBAP2L USP13 USP54 WDR6 XPO1 XPOT XRN2 YBX3 YWHAQ ZC3H7A ZFC3H1 ZNF318 ZNF768

Column: mSystems.00505-20-st002.xlsx-interacting_partners-NSP8
Genes (88): ADAM9 ADAMTS1 ATAD3A ATP1A1 ATP2A2 ATP5F1A ATP5F1B BAG6 CALU CHPF CHPF2 CISD3 COL6A1 COPA COPB1 COPG2 DDX20 DNAJA1 DNAJA2 DNMT1 EDEM3 EIF3A EMC1 EMD ERLEC1 ERO1B ERP44 FBXL12 FKBP10 FKBP7 FOXRED2 GDF15 GEMIN4 GGH GNAS GTF3C1 HACD3 HADHA HS6ST2 HYOU1 IL17RA IMMT INHBE ITGB1 LOX MFGE8 NEU1 NGLY1 NPC2 NPEPPS NPTX1 OS9 PCSK6 PLAT PLD3 PLEKHF2 PLOD2 POFUT1 POGLUT2 POGLUT3 POLR2B PSMA7 PSMC2 PSMC5 PSMD1 PSMD13 PSMD2 PSMD6 PUSL1 PVR SDF2 SEC16A SIL1 SLC25A11 SLC25A12 SLC25A22 SLC25A3 SMC2 SMOC1 SND1 STC2 TECR TM2D3 TOR1A UBR5 UGGT2 XPO1 XPOT

Column: mSystems.00505-20-st002.xlsx-interacting_partners-M
Genes (85): AAR2 AASS ACADM AKAP8L ANO6 ATP1A1 ATP1B1 ATP2A2 ATP5F1A ATP5F1B ATP6V1A BAG2 BAG6 BZW2 CALU CLPB COPA COPB1 COPB2 COPG2 COQ8B DDX20 DNAJA1 DNAJA2 DNAJA3 DNAJC7 DPM1 EMD ETFA FAF2 FAM8A1 FASTKD5 GEMIN4 GGCX HACD3 HADHA HAUS6 HSPA4 HSPA4L IMMT INTS4 IPO8 NPEPPS PITRM1 PMPCA PMPCB POLR2B PPP6R3 PSMA6 PSMA7 PSMC1 PSMC2 PSMC5 PSMD1 PSMD11 PSMD2 PSMD6 PSMD7 PSMD8 PTBP1 RCN1 RCN2 REEP5 REEP6 RTN4 SAAL1 SEC16A SLC25A12 SLC25A21 SLC25A22 SLC25A3 SLC30A7 SLC30A9 SMC2 SMC4 STOM TARS2 TECR TUBGCP2 TUBGCP3 UBR5 XPO1 XPOT YIF1A YTHDF2

Column: mSystems.00505-20-st002.xlsx-interacting_partners-ORF7a
Genes (47): ATP1A1 ATP2A2 ATP5F1B BAG2 BAG6 CALU COPA COPB1 COPB2 COPG2 DDX20 DNAJA2 DNAJA3 DNAJC10 DNAJC7 EMD FAF2 GEMIN4 HACD3 HADHA HEATR3 HSPA4 IMMT MDN1 NPEPPS POLR2B PPP2R1A PPP6R3 PSMC1 PSMC2 PSMC5 PSMD1 PSMD13 PSMD2 PSMD6 PSMD7 QPCTL SEC16A SLC25A1 SLC25A12 SLC25A22 SLC25A3 SMC2 TECR UBR5 XPO1 XPOT

Column: mSystems.00505-20-st002.xlsx-interacting_partners-E
Genes (14): AKAP8L AP3B1 ATP1A1 ATP2A2 BRD2 BRD4 CWC27 EMD HACD3 PPP6R3 SLC25A12 SLC25A3 SLC44A2 ZC3H18

Column: mSystems.00505-20-st002.xlsx-interacting_partners-S
Genes (19): ACE2 ACTR3 ARPC4 BSG CAPZA1 CAPZB CCT6A CORO1C DOCK7 GOLGA7 LDHB MYL6 MYO6 PLS3 RACK1 RPS18 SNRNP70 TMOD3 ZDHHC5
